Paper: PMC6458848
Source: Rummagene, which extracts columns of genes from supplementary tables. Genes are given as human symbols even where the study used another organism, and not in the table's order.

Column: 9214209.f4.docx-0-Gen_name
Caption: Table S2: primers used for quantitative real-time PCR analysis  Click here for additional data file
Genes (14): ESR1, SLC27A1, ACOT9, SOD3, GAPDH, HADHA, ECI1, HMGCL, ACOX2, ECHS1, HMGCS2, IGF1, CYP7A1, ACAD8

Column: 9214209.f8.docx-0-Gene
Caption: Table S6: results of differential expression gene (CON vs. GEN) analysis using Cuffdiff software  Click here for additional data file
Genes (23): PMVK, CYP7A1, FABP3, KAT7, SOD3, SLC27A1, HMGCS2, PLTP, ACOT9, IGFBP1, SETD3, ACOX2, PPARD, ACSL5, ECI1, APOA5, HADHA, ACADL, ECHDC1, IWS1, ACAT2, SETD2, ACSM3
